Paper: PMC8758831
Gene lists read by software from the paper's tables and supplementary files (Rummagene). Names were converted to human gene symbols, whatever the organism studied; row order is not kept.

Column: JEV2-11-e12183-s003.xlsx-Supplementary_Table_4-Unnamed_4
Caption: interval (PMI), cognitive function, neuropathological criteria, and disease status, is provided in Supplementary Table **S8**  TableS1‐S18  Click here for additional data file
Genes (516): CCT8 NCAM1 VCL CAP1 EEF1G DIP2B RDX APOB SERPINE1 TUBA1B PLAU BSG GOLGA7 CAPZA2 SVEP1 LCN1 ANXA11 CIB1 MVB12A TIMP3 C1QTNF3 SPN A2M KRT4 MOB1A ACTG1 LAMA2 RAC1 ICAM3 ZMYM2 ARPC4 ENG SLC16A1 HLA-DRB1 TENM3 HLA-DRA OLFML2B CCT6A FTL ATP1B1 ALB SLC7A5 EZR IQGAP1 CCT2 ACP2 RAB10 RAB35 ICAM1 GJA1 EPB41L3 LGALS7 ADH1A ITGA3 SERPINB3 RAB11B ALCAM TUBB KRT6A COL12A1 GNAI3 LAMP1 RAB1B MOXD1 LAMA4 FBLN1 RHOA H2BC11 CLU FZD2 DCBLD2 RAB8A ACTB RPL18A HEG1 ITGAM PTPRC PSMD2 BTBD17 KRT78 WDR1 COTL1 ANXA2 RAP2B RGS19 NME2 ITGAV ARHGDIA IGSF8 RRAS KPRP GSDMA TMBIM1 FABP5 SRPX2 SLC38A2 PPIA ITGA11 ADAMTS3 HSPG2 HAPLN3 DSC3 ARSA CTNNB1 SERPINB12 LIPG PFN1 EPHA2 F2 F5 MYH11 KRT17 CFL1 RHOG CCN1 ITGA7 NEFH FCGR1A MXRA5 TMEM119 FLG2 AGRN STOM TTR SERPINC1 RAB11A S100A9 RPS9 EHD1 HLA-B PLOD1 LDHB CSPG4 THY1 HAPLN1 GDI2 SIRPA SDC4 LAMP2 ADAM9 CD276 S100A11 TSPAN6 KRT85 VCAN POSTN EEF1A1 MVP COL6A1 FDPS CD82 SERPINF1 GPC1 MINK1 HSPA5 HSPA8 H2AC4 PZP FASN ARF4 CKB HBB KRT27 COL5A1 RAB12 SERPINA12 PTPRZ1 HLA-DRB5 SLC39A10 RPS3 RAB8B LAMA5 ITGB5 SLC44A1 CDH13 RAB5B LOXL2 FXYD6 SEPTIN6 ATP1A1 AHCY GGCT GNB1 KRT12 KRT36 GSTP1 ABI3BP S100A7 ARRDC1 PTGFRN KRT74 S100A8 EHD2 LST1 YWHAE MDH1 H2AC11 LDHA RPS16 TTYH1 MAP4K4 SYT1 KRAS RPS13 KPLCE TSG101 CD47 PXDN SLC44A2 CD55 ANXA7 VPS25 CLIC1 RALB SNAP23 TGM1 IGF2R CTNND1 CAV1 RAB13 H4C1 CEMIP SLC1A5 RAB7A HBA1 LAMA1 PTX3 FTH1 PLAUR CLEC5A MMP14 MAMDC2 S100A10 KRT79 PGAM1 RPL18 S100A4 APOE CD44 SCAMP2 CCT4 TUBA1A KRT5 ITGB1 ARHGDIB DCD RAB3D GANAB CD9 GAPDH CTSD PLSCR3 CD300A CPLANE1 EPHB2 KRT13 CCT3 SSC5D MYADM UBA52 COL18A1 LAMC1 KRT15 NID1 FCGBP PDGFRB COL5A2 EVI2B TNC HLA-A PLXNB2 MYOF RAB14 PECAM1 ARL8B FBN1 RAP1B TSPAN5 APOC3 VAMP2 CXADR KRT9 PSMA7 RPS11 AZGP1 KRT32 VAMP5 SPTA1 KIRREL1 EDIL3 SERPINE2 COL1A1 LRP1 RPS2 RPL14 DPYSL2 DNASE1L1 CRABP1 CD63 THBS4 THBS2 PDCD6 PAPPA FN1 VAMP3 RSU1 JUP KRT31 ALPL MCAM PEBP1 UBB NRP1 VIM RPS18 CD1C ITIH3 LGALS1 TF CPNE3 LYZ MSN RAB2A HLA-DQB1 COL1A2 ITGA6 ATP1A3 BGN ENO1 YWHAH BASP1 SLC2A1 TUBB2A NID2 GNG2 HSP90AA1 POTEE ITIH2 MAP1LC3B2 GNAS PRSS23 ANXA1 ACTN4 HSP90AB1 ACTBL2 ACLY MFGE8 GNAO1 KRT2 GNA11 SLC16A3 PRDX6 GSN EMILIN1 KRT83 KCTD12 KRT80 C3 ATP1A4 FGB ITGA2 PKM NPTN HSPA1A CALM3 ITGAL NT5E C1QC PGK1 CNP KRT1 CALM1 LRRC17 MME IST1 SDCBP MPZL1 LGALS3BP KRT6B DSP RP2 MYH9 NRAS ITGA5 HMCN1 CDC42 HSP90B1 KRT33B VTN COL6A2 RELN GLIPR2 ACAN ARG1 YWHAB TKT CACNA2D1 TPM3 YWHAG TGM3 P2RX3 RFTN1 KRT10 FLOT2 RTN1 STX1B PTK7 GNAI2 CHMP2A DSC1 ARF3 HPX APLP2 CD48 RAB6B RAB6A ARF1 CD59 ALDOA CAPZA1 EGFR COL6A3 RTN4 NCSTN HLA-DPA1 RAN RHEB PLD3 RAP1A H2BC12 THBS3 PRDX1 SEPTIN11 FCER1G VAT1 EVA1B KRT73 CSTA GNB2 SEMA3C C4A DSG1 CD101 NTN1 IFITM1 LCP1 NIBAN2 RALA PDCD6IP MIF TCP1 ITIH4 IL34 PSMA6 MARCKS HTRA1 TSPAN9 APP TGFBI ANPEP YWHAZ OLFML3 FLOT1 CFI TSPAN14 RAB1A RPL7 SERPINF2 ITGA4 HRAS PIP SERPINH1 CD81 ATP1B3 CNTN1 ACTA2 YWHAQ TPI1 CAT ANXA5 CASP14 PRDX2 LAMB1 RPSA GPM6A ECE1 GLUD2 EEF2 ANXA4 TLN1 SCARB2 KRT16 EHD4 RRAS2 TTYH3 RAB5C ACTC1 IRF3 ITGB2 NME1 PSMB2 SLC3A2 KRT14 VAMP8 ADAM10 ANXA6 KRT77 CD58 RAB5A THBS1 CCBE1 H3C1 KRT35 NECTIN2 GNAI1 SRPX

Column: JEV2-11-e12183-s003.xlsx-Supplementary_Table_5-Unnamed_1
Caption: interval (PMI), cognitive function, neuropathological criteria, and disease status, is provided in Supplementary Table **S8**  TableS1‐S18  Click here for additional data file
Genes (486): CAPZA1 PSMD2 COL12A1 MAMDC2 ITGAM DPYSL2 ICAM1 ALCAM GNB1 CDH13 CTNND1 EPHA2 PSMA7 YWHAG EMILIN1 LYZ ENO1 PTK7 TPI1 RTN1 PAPPA CD55 MVP ARHGDIB LDHB RAB35 FTH1 CXADR PXDN APOC3 YWHAQ SEPTIN9 RPS3 EEF2 SYT1 MYOF LCN1 RAB11B PRSS23 ITGA6 ANXA6 JUP BGN AGRN THBS1 SERPINF2 GSTP1 S100A9 FCER1G VAMP2 PDGFRB ARHGDIA RPS16 ITIH4 PFN1 CFI CD63 RAP1A MOXD1 DIP2B GSN ANXA5 CCT2 MAP4K4 MME SSC5D TPM3 RAB12 CAT FTL CAP1 A2M COL1A1 NME2 COL6A3 EPB41L3 ITGA3 F2 RPL7 CTSD OLFML3 CIB1 YWHAZ LAMA4 TGFBI FCGBP SERPINF1 LAMP2 GNA11 VAMP8 HMCN1 GANAB HLA-DRB1 DCBLD2 FDPS MYH11 MXRA5 SPTA1 STOM HAPLN1 SCAMP2 ITGAL PTPRZ1 TIMP3 H2BC11 IRF3 CCT3 THY1 RSU1 HBA1 RAB5C ADAM9 NPTN ALPL ITGA2 LAMA5 NID2 FLOT2 ARRDC1 ARF4 BSG FBLN1 CD300A SLC38A2 TSPAN9 ATP1A3 RAN FGB ITGA4 LAMP1 GPC1 LAMA1 HSPA5 ANXA4 RAB1B CCT8 MPZL1 ACLY EVA1B FN1 GPM6A CD59 TUBB HBB GNAS CCN1 SEPTIN11 H4C1 LAMB1 C4A RAB14 COTL1 ATP1A1 PEBP1 ANPEP H2AC4 GNAI3 RAB11A ITGA5 TTR CCT4 H2AC11 COL6A2 RHEB PSMA6 CSPG4 ACTA2 ACTN4 SDCBP OLFML2B COL6A1 RPSA CALM3 HSP90B1 FABP5 HRAS PZP CLU PTPRC SLC1A5 DSP SERPINC1 CD1C THBS2 ACTG1 LCP1 PRDX6 EHD4 NRAS RRAS LGALS3BP GSDMA CCT6A RAB2A TUBB2A FXYD6 S100A4 EGFR FLG2 ZMYM2 SERPINA12 PLAUR ABI3BP TSG101 IST1 IGF2R TTYH1 TNC TENM3 STX1B RAB10 RTN4 TTYH3 ARG1 ARSA RELN CD101 NID1 SERPINB3 COL5A1 CCBE1 GNAO1 ACP2 SLC16A1 HLA-DRA ARPC4 CD82 CDC42 SLC44A1 HLA-DRB5 SVEP1 EHD2 NT5E LST1 TSPAN5 ADAM10 FASN ITGAV FBN1 RGS19 SDC4 EHD1 POSTN THBS4 GNAI1 LIPG NECTIN2 DSC1 TKT GDI2 MOB1A EEF1A1 PTX3 PIP POTEE UBB RPS2 MYADM S100A7 VCAN NRP1 MVB12A CALM1 CD58 BTBD17 SLC7A5 RALB EPHB2 PLSCR3 GLIPR2 RAB1A CD9 KPLCE CEMIP IQGAP1 ACTBL2 RHOA ANXA7 ADAMTS3 SLC39A10 GLUD2 SEMA3C C1QTNF3 APLP2 LGALS7 EDIL3 TGM1 ARF1 RPS18 RAB13 PRDX2 MAP1LC3B2 FCGR1A LAMA2 APOB MDH1 VAMP3 NCSTN KIRREL1 CRABP1 HTRA1 CD47 CD81 CACNA2D1 YWHAE RPS13 ENG PGAM1 HEG1 HLA-A SERPINE1 SNAP23 PTGFRN SERPINE2 VCL PLAU NTN1 S100A11 CPLANE1 CTNNB1 CFL1 SCARB2 ITGA11 KRAS PLOD1 S100A8 MARCKS RFTN1 CLIC1 HSP90AA1 CD44 LOXL2 GJA1 RAP2B EZR ACTC1 SLC3A2 GNG2 GGCT LGALS1 CNTN1 CAPZA2 ARF3 RPL18 FLOT1 ANXA2 ATP1B3 ITGA7 ALDOA CHMP2A TMEM119 HLA-DPA1 SRPX2 IFITM1 RAB3D ANXA11 ITGB1 THBS3 ACAN TGM3 HLA-B RAB5B TCP1 HSPG2 RP2 RPS9 MCAM SERPINH1 F5 RPL14 MFGE8 CASP14 GNAI2 CD276 RAB8B NCAM1 RAB8A CNP MYH9 SLC16A3 HPX SPN HAPLN3 KPRP APOE PDCD6 CKB ITGB5 PSMB2 LRRC17 TF VTN ECE1 RRAS2 TUBA1B ICAM3 ATP1A4 ARL8B RAB6A DCD VAMP5 COL1A2 RAP1B SIRPA H3C1 PGK1 MIF C3 COL18A1 ACTB PKM TUBA1A GNB2 LDHA PECAM1 FZD2 RHOG RALA TLN1 P2RX3 CSTA ANXA1 TSPAN6 LAMC1 PRDX1 HSPA8 H2BC12 MMP14 TSPAN14 NIBAN2 SLC2A1 LRP1 C1QC EVI2B HSP90AB1 CLEC5A ATP1B1 NEFH YWHAH UBA52 CD48 PLXNB2 HLA-DQB1 AZGP1 SERPINB12 AHCY COL5A2 SLC44A2 DSG1 APP NME1 SRPX YWHAB DSC3 VIM GOLGA7 RAB6B BASP1 TMBIM1 MSN MINK1 ITIH2 RAB5A GAPDH HSPA1A RAC1 IGSF8 VPS25 IL34 WDR1 CAV1 RDX DNASE1L1 ITIH3 KCTD12 PDCD6IP CPNE3 PLD3 RAB7A S100A10 ITGB2 RPS11 VAT1 PPIA RPL18A EEF1G

Column: JEV2-11-e12183-s003.xlsx-Supplementary_Table_10-Unnamed_1
Caption: interval (PMI), cognitive function, neuropathological criteria, and disease status, is provided in Supplementary Table **S8**  TableS1‐S18  Click here for additional data file
Genes (123): MFGE8 UBE2N PTPA SAMM50 VBP1 ACOT7 IMPA1 S100A6 PLPP1 TNS2 FABP7 ROCK2 MCTS1 PLTP SSBP1 STAM PEBP1 GGT1 MAT2B GOLM1 FSCN1 CUL1 UBE2K CUL2 NOL3 PPIH ATP5MG SPAG1 PPM1H MYO1C MTCH2 NTRK2 PCNP ANXA2 CD44 CD151 GAS7 DCN STX8 GNAI1 SCRN1 HM13 KCNA4 AIFM1 CD63 SQOR CDC37 RFTN2 GSK3A EMP3 AP2A1 PLCB1 SLC30A1 GPD2 ALS2 AP3M2 CENPU CSN2 CSN3 ANXA4 COX7C CD47 CUL4B SGTB PGAM1 MTMR2 ANXA1 FLNA BIN1 LETM1 SDHA RCN1 UQCRQ VDAC3 GNB5 STX1A LAT2 TRIM2 NCALD SGIP1 ANO6 SGCD CNPY3 PPIA PPP5C DTNA PRRT3 ARF5 PDIA3 PHB1 PDIA6 HLA-DRB4 CLCN3 MYOF P4HB SLC31A2 TPPP ICAM1 FN3K COPS7A UBE2O SYNC VDAC2 MAP1B AMPH MRC1 ATP5MK SYNPR MTX2 CAP2 HGS PFDN4 COPS6 ASPH TXNL1 SFXN1 SULT4A1 SNAP91 NIBAN1 ANXA5 SFXN5 PARP4 PECAM1

Column: JEV2-11-e12183-s003.xlsx-Supplementary_Table_10-Unnamed_2
Caption: interval (PMI), cognitive function, neuropathological criteria, and disease status, is provided in Supplementary Table **S8**  TableS1‐S18  Click here for additional data file
Genes (241): CD47 GDI1 LETM1 PARP4 NECAB1 NPC2 PPM1H SGIP1 S100A11 HSPA4L PFDN4 ATP6V1A NDUFB2 RHOBTB3 FSCN1 DDT KCNN3 FN3K TMEM97 CAP2 MFGE8 S100A4 SLC25A22 NDUFB3 SLC38A2 SEC11A PACSIN1 PBXIP1 CLU MRC1 PLCB1 COPS6 CD44 PEBP1 CARS1 COPS3 MAT2B ATP6V1C1 CHORDC1 SFXN5 MAOB SPARC ENTPD1 CUL2 OTUB1 SGTB ITGB5 MVD BIN1 ATP2B2 SYNPR AMPH CYB561 CYP4F11 COPS7A CUL4B AIFM1 NIBAN1 KYAT1 ASPH SLC12A4 VWA5A MTX2 CAPS AP2A1 SLC23A2 GNAI1 VBP1 ATP6V1B2 CD151 ABRAXAS2 SCRN1 STAM PPIH MAOA MANF PDIA3 CDC37 SLC5A3 ITGA5 ANXA1 GMPS ENOPH1 MYOF RFTN2 UBE2K GJA1 SULT4A1 S100A6 PDIA6 PPIA IMPA1 ANXA5 PPP1R7 SFXN1 SOD2 SQOR UBE2N TNS2 AHNAK SLC35E3 PTPA LINGO1 MGST3 COX7A2 SAMM50 FABP7 NTRK2 RAN SLC30A1 SERPINH1 ATP5MK NAE1 ATP5MG UQCRQ CLCN3 VSNL1 MYO1C HM13 BST1 P4HB CNPY3 TMEM245 PPP5C GGT1 GPD2 MAP1LC3A YARS1 KCNA4 HLA-DRB4 PEDS1-UBE2V1 ANXA2 S100A10 PREPL UBE2V2 PHB1 TRIM2 DPYSL4 VDAC3 RCN1 IQGAP1 EMP3 NDUFB7 ROCK2 RPH3A GNG7 DTNA PRPSAP1 ANO6 MAGED2 MTCH2 CADPS2 COX6B1 ITGAX ITGA1 FLNA ACOT7 CD63 AP3M2 GOLIM4 MGLL PRMT8 NOL3 TPI1 PRRT3 CFL2 ITGB1 SSBP1 DCN ATP6V1E1 COX7C SLC7A8 ERLIN1 NCALD TMEM65 NIBAN2 ADSS2 PIEZO1 SLC25A3 NARS1 STX8 CUL1 HGS ARF5 B3GLCT RPS6KA2 MAP1A SLC7A2 APP GAS7 PLTP SGCD STX1A TMEM43 SLC41A3 SNAP91 SLC25A24 TPPP GNB5 EPRS1 PLPP1 ITGAV HSPA5 USP7 TXNL1 VDAC2 STXBP1 TPP2 CES1 UBE2O SDHA DPYSL2 HOMER1 PTPN11 COXFA4 ALS2 EIF4G1 ITGA3 MCTS1 PRKACB MAP1B PCNP ICAM1 GSK3A CYRIB MTMR2 GPNMB HACD3 GOLM1 GABRA3 CYBB TAGLN COPS2 PREP CS SNAP23 PECAM1 PGAM1 ANXA4 PRKACA CRMP1

Column: JEV2-11-e12183-s003.xlsx-Supplementary_Table_12-Unnamed_2
Caption: interval (PMI), cognitive function, neuropathological criteria, and disease status, is provided in Supplementary Table **S8**  TableS1‐S18  Click here for additional data file
Genes (42): ICAM1 SVIP ATP5MK CD163 TMEM65 ITGA5 COX7C SAMM50 S100A6 UQCRQ LETM1 HLA-DRB5 COX7A2 MAOB COXFA4 XRCC5 ANXA2 APP MRC1 HLA-DRB4 CES1 CP SLC25A3 ATP5MG GPNMB NDUFB3 SERPINH1 HLA-DRB1 NDUFB2 SLC5A3 HLA-DRA CYP4F11 ATP1B4 ANXA1 CAPS S100A11 EMP3 S100A10 MFGE8 AOC3 GABRA3 SFXN1
